Paper: PMC10258957 (part 1 of 2)
Gene lists read by software from the paper's tables and supplementary files (Rummagene). Names were converted to human gene symbols, whatever the organism studied; row order is not kept.

Column: 12906_2023_4027_MOESM3_ESM.xlsx-Genes_related_to_angiogenesis-Genes_related_to_angiogenesis
Caption: Twenty-five gene sets related to angiogenesis were found in misgdb, containing a total of 46**3**  Additional file 3: Supplementary Table 3. Twenty-five gene sets and genes related to angiogenesis in MSigDB
Genes (396): CNN1, BDNF, NRGN, PDPK1, RUNX1, ABL1, CTSB, GCDH, GATA2, TNFAIP6, PIK3C2A, BMPR2, FAT1, IL18, FGFBP1, EPGN, PRODH, OLR1, ALOX5, STC1, PFN2, COL1A2, ANGPTL4, NOTCH4, PTK2, KCNJ8, TBXA2R, IFI27, E2F8, SEMA5A, FILIP1, HNRNPA2B1, ATP5IF1, CXCL1, SERPINF1, RBMXL2, AMOT, GSC2, CADM1, PPP1R16B, FYN, IL12A, COL4A2, CLIP3, EPN1, MAP2K5, C1GALT1, HPSE, FGF2, FABP4, HLA-C, DMD, TSPAN2, CEMIP2, DKK3, MMP9, CLU, JCAD, SYNJ2BP, FGF18, LUM, NUCLEOLIN, E2F3, MDH1, DLL4, MEOX2, GPR4, GHSR, TYMP, GNAI1, FUCA1, HEY1, TNNI3, PIK3CB, PSMB1, SPHK1, MSX1, STUB1, HDAC7, EZH2, PROK2, ACVR2B, TIMP2, SRPX2, LRPAP1, EGR3, IL17F, S100A4, LOXL2, RSPO3, TGFB2, DARS1, FSTL1, HMGB1, IL10, SIPA1L1, AGTR1, CDK2AP1, PDGFRA, SPP1, ADAMTS9, NGFR, DLL1, FGFR1, OLFML3, RPA3, ERAP1, NR2E1, COL5A2, TACSTD2, ADIPOR2, MAP3K3, NRARP, ROBO1, MAP2K4, ADTRP, CDC42, PDPN, E2F2, APOE, NAPG, SOS1, PROX1, LCAT, CRK, LEF1, IGFBP7, ATP5PO, CLTA, ITGB3, HECW1, GPI, NNAT, TIMP3, JMJD6, TAGLN, ANGPT1, ABI3BP, RNH1, CANX, PRCP, NDRG4, EPN2, CDH13, TNF, APELA, RECK, ITGAV, SMYD2, NRP1, GADD45A, USF1, DHX15, GPX1, SEMA3E, APOH, POLR2K, PTK2B, VAPA, BMP4, NF1, QSOX1, CCND2, ADGRA2, CARD10, TIE1, ADA, B4GALT1, THBS1, RHOA, ITM2B, VCAN, SLC39A12, CREB3L1, JAG1, H2AZ2, ZNF217, PRG2, SMAD1, FBXW7, HDAC9, FLT4, RHOJ, PGF, SPRED1, AKT3, P3H2, AGGF1, TNFSF12, NDNF, EPHB4, VEGFC, PKM, TGFA, ASAH1, VASH1, EIF3M, FOXC2, FAH, MIA3, GMPS, SOX18, ANXA1, HMOX1, ITGB1BP1, TNFRSF21, DAG1, FGF1, VEGFB, STAB1, PTGS2, FBN1, CAMK2D, ITGA4, CDKN1A, NR4A1, EPHA2, CPE, ACSF2, ITGA2, IL12B, EMCN, XBP1, IL32, LPL, IER3, VAV2, ANGPTL3, MAPK1, GREM1, TIMP1, EGF, RHOB, ITGA1, FN1, ITGB4, HTATIP2, CCBE1, SERPINE2, MYH9, MCAM, OTULIN, E2F7, COL1A1, SLCO1A2, PDLIM3, MMRN2, RAMP2, AKT1, JADE2, SLC12A2, ITGB1, CD34, UCP2, ROBO4, IGFBP3, SEMA6A, TNFAIP3, PIK3R3, RND3, GHRL, HMGN1, CIB1, PLG, SDC4, F2RL2, STARD13, JMJD8, ACVRL1, CXCL8, PDCD10, EFNB2, CD44, RPS6KA1, THY1, ASS1, CXCR4, SRC, CEACAM1, JAK1, TMEM45A, ITGA3, GTF2A2, ANG, NPR1, EDIL3, PDGFA, SLCO2A1, COL4A3, CHRNA7, SET, NOS3, SERPINA5, SHH, PTP4A2, PDGFB, SMTN, NUAK1, BMPER, IL6, COL6A1, ETS1, JAG2, APP, ADM, ATP6V1G1, FGFR2, ICAM1, SEMA3C, ESM1, PGLYRP1, LONP1, CKS2, GLUL, COL3A1, SLIT2, COL2A1, CUX1, RNF213, EDN1, CDH2, ARNT, IFI6, H2AZ1, IGF2R, HMGN4, PPP3CB, ITGA5, NPC2, MAPK3, CCL11, KLF4, CRIPTO, PIK3CA, VEGFD, FOXO4, NOTCH1, MX1, CCNE1, CREB1, ITM2A, MAPK14, PF4, NDUFB6, FOS, PLXNA2, CXCL6, SPINK5, HIF1A, RELB, MAPK11, YJEFN3, SCG2, FOXC1, S100A1, COL7A1, LRP1, PLK2, GPLD1, BTG1, PARVA, FLT1, CREBBP, MEFV, APLNR, SERPINE1, HDAC5, THBD, FTH1, GABRA1, NAXE, PDS5A, INHBA, SRF, SOD1, SHC1, KDR, NPPB, VTN, GRB2, PML, PIK3R1, ANXA7, FUT1, NMD3, VEGFA, TEK, POSTN, PLCG1, STXBP1, PTPN14, KLF2, TJP1, CLEC14A, MCM6, SMOC2

Column: 12906_2023_Article_4027.nxml--Target
Caption: Twenty-five gene sets related to angiogenesis were found in misgdb, containing a total of 46**3**  The docking scores of salidroside with angiogenesis-related proteinsAKT1KDRTEKVEGFAHLA-CFGF1FGF2IL10HIF1ACCND2
Genes (10): HIF1A, VEGFA, CCND2, KDR, HLA-C, IL10, FGF1, TEK, FGF2, AKT1

Column: 12906_2023_4027_MOESM1_ESM.xlsx-Targets_of_Salidroside-Supplementary_Table_1_Targets_of_salidroside_CAD_and_salidroside_in_the_treatment_of_CAD
Caption: and salidroside groups, and the results showed that there were 337 DEGs, of which **1**  Additional file 1: Supplementary Table 1. Targets of salidroside, CAD, and salidroside in the treatment of CAD
Genes (313): SLC44A1, FOSL2, SLC22A8, KCNH6, PRR16, CLEC5A, KCNJ10, CLC, LRRTM2, CYP39A1, FKBP1B, LRRC2, PAX2, KIR2DL5A, ZNF613, ICOS, SYP, NPHS2, TAS2R10, CACNA2D1, SLC35E3, FOXRED2, SLC6A4, ZG16, ONECUT2, KRT6B, ADAMTS1, OPRM1, KCNA4, TEK, ACKR1, HOXD12, GPR157, PLEC, DZIP1, NEK1, WFDC1, SLC22A3, CLEC1B, GHRHR, AXL, SERPINA2, TRIM29, IGLL1, PLEKHS1, CXCR6, PCOLCE, TF, MAOB, INTS3, TRO, GPR12, DYNC1I1, TIMM8A, AQP8, ERAP2, CDK5R1, INSL6, MSMB, ATP1B4, TNFRSF11B, MOXD1, CELA3A, NCF1, COPZ2, LILRA4, DKKL1, CORIN, SH2D2A, CPVL, SERPINB3, FCER1G, HDC, NUDT4, ARTN, RENBP, CAPN6, IL32, SYCE1L, CD207, IRF5, EPHA4, IL36A, CD52, TREH, IAPP, CGA, CERS4, HGF, ALK, KLRG1, ADAM19, TNFSF18, UPK1B, GPR22, TAS2R3, SLFN12, JAKMIP2, TNS4, NHLH2, SYN1, MMP13, CD34, CRYBB2, TFEC, COL5A3, TARP, PRND, FSHR, CNN3, S100A2, P2RY10, PLEKHA4, PRKN, CR2, P3H2, SNAI1, MLXIP, TTR, OSBPL3, CIDEB, ZBTB16, ALOX5AP, PURA, DPF1, EPHX3, TAOK1, BBOX1, SPATA1, SLIT3, LFNG, GALR1, HSPB2, TBX6, DDO, EDN2, SERPINB10, BIN2, MYH2, CHRND, NAT2, HMG20B, TPSB2, FBXO17, PCSK2, SPTLC3, ELL2, DYNC1LI2, PNLIP, TOX3, CBLC, WNT16, ADGRL4, EFEMP1, KCNG2, NCR1, HIPK2, FSHB, SH2D3C, PELO, COL9A1, SLC2A4, PCBP4, PKD2L2, MPP1, HLA-C, CFTR, HAS2, FST, ASTN1, IL36R, MAGIX, MAGI2, AQP4, SLC43A3, SEMA3D, MCHR1, PNOC, CDKN2D, INSL4, SLC2A3, FUT3, GNRH1, EMILIN1, NR3C2, MCTP2, LAIR1, FURIN, OR3A1, ADGRF5, FYB1, CCND2, KCNK7, FAM149A, MX2, TAT, HPGDS, IL2RG, RARRES2, KRT20, ABCG4, FLOT1, ZIC4, KCNB1, PSG1, GPR37, BCAT1, KANK3, COL19A1, REN, TXNRD2, NRXN3, KRT1, CRLF2, TMC7, TGM2, CRCT1, GRIK4, CDCP1, PPP1R17, KRT2, H2AC4, SLC5A1, NPL, CYP1A2, IL18BP, ACO2, PCYT1B, PLXNB1, ZAP70, COQ8B, THSD7A, TP63, BMP5, OGN, NOX5, CD101, HLA-DPB1, CCR9, PLCH2, KCNMB2, HPR, EGFL6, HR, ART3, TMPRSS11E, CRYBA2, SCNN1D, PDK4, CHRM2, TMEM255A, LRTM1, GBP1, SLC47A1, LDB2, TM4SF1, MSN, SIGLEC1, SGCE, MT1M, ZNF493, TP53TG5, SCN1A, LAMP5, FGF14, SEMA6C, UGT2B28, AMELY, DRC3, PHAF1, GMFG, CCL5, FGFBP1, MAB21L4, ESPN, KRT6A, SLC7A11, RGL1, DNASE1, C3orf18, OR2C1, ABHD8, OR1D5, IGSF9B, GABRB2, GPRC5D, RNF40, ELAVL2, IFNA14, CA9, PDE6C, NLGN4Y, CTSS, FXYD7, MARK1, TNFRSF9, PCDHA10, OCM2, MIA, DOP1B, GJA1, CCL19, MED24, KDR, GTF2A1, PRKCG, TPSG1, MYOM1, PRRX1, MMP12, FOLR3, TYR, EPB42

Column: 12906_2023_4027_MOESM1_ESM.xlsx-Targets_of_Salidroside-Unnamed_1
Caption: and salidroside groups, and the results showed that there were 337 DEGs, of which **1**  Additional file 1: Supplementary Table 1. Targets of salidroside, CAD, and salidroside in the treatment of CAD
Genes (28): PYGL, NCAN, SMARCA5, LGALS7, LGALS2, LCTL, GLTP, PTGS1, GCK, MB, IFNB1, KRTAP5-2, HK1, AMY1A, PYGM, SIGLEC1, TYR, KRTAP5-3, GNPDA1, AMY2A, SFTPD, AMY2B, ABO, LGALS3, GLT6D1, AR, NUDT9, CYP2B6

Column: 12906_2023_4027_MOESM1_ESM.xlsx-Targets_of_Salidroside-Unnamed_2
Caption: and salidroside groups, and the results showed that there were 337 DEGs, of which **1**  Additional file 1: Supplementary Table 1. Targets of salidroside, CAD, and salidroside in the treatment of CAD
Genes (34): FGF1, LGALS9, SLC28A3, GJB2, SLC5A1, FGF2, CA14, P4HB, AMY2A, ALDH1B1, SELL, P2RY14, B4GALT1, SLC5A2, SLC29A1, SEA, ALDH1A2, CA1, CA9, CDA, CA12, HRAS, YARS1, IL2, SLC5A11, LGALS3, LGALS4, SLC5A4, VEGFA, IGF2R, LGALS8, TYR, TOP1, MGMT

Column: 12906_2023_4027_MOESM1_ESM.xlsx-Targets_of_Salidroside-Unnamed_3
Caption: and salidroside groups, and the results showed that there were 337 DEGs, of which **1**  Additional file 1: Supplementary Table 1. Targets of salidroside, CAD, and salidroside in the treatment of CAD
Genes (45): ALDH3A2, ALDH1B1, CASP3, NPEPPS, TRHDE, ERAP1, ALDH1L1, LTA4H, EIF4EBP2, MICAL2, IFFO2, DPYSL4, IL10, AOX1, AKT1, ALDH9A1, NDUFS8, CRMP1, ENPEP, XDH, ERAP2, DPYS, MICAL3, ALDH1A1, CRIP1, ALDH7A1, DPYSL3, RNPEPL1, DPYSL5, RNPEP, ALDH5A1, ANPEP, ALDH4A1, MICAL1, HIF1A, GNS, ALDH16A1, DPYSL2, AOPEP, TSC2, LNPEP, EIF4EBP3, ALDH1A3, EIF4EBP1, LVRN

Column: 12906_2023_4027_MOESM1_ESM.xlsx-Targets_of_Salidroside-Unnamed_5
Caption: and salidroside groups, and the results showed that there were 337 DEGs, of which **1**  Additional file 1: Supplementary Table 1. Targets of salidroside, CAD, and salidroside in the treatment of CAD
Genes (410): CCL19, PTGS1, COL5A3, SCNN1D, SLC43A3, FGF14, NEK1, DYNC1LI2, AOPEP, SLFN12, TNFSF18, DPF1, CRYBB2, PSG1, EPHX3, KANK3, GPR22, TPSG1, CD52, DRC3, SPATA1, MGMT, GNS, ESPN, OR2C1, FGFBP1, FLOT1, CRCT1, CD101, CYP2B6, GMFG, EIF4EBP2, AOX1, TOX3, LILRA4, ABHD8, MX2, SLC7A11, WFDC1, MLXIP, PCYT1B, IFNA14, FOSL2, KLRG1, TPSB2, TMPRSS11E, SH2D3C, ACO2, ALDH1A3, ANPEP, PNLIP, SLC5A1, CELA3A, CD207, GJA1, DOP1B, FSHB, CDA, DPYSL2, REN, HPGDS, GPR157, PAX2, ONECUT2, BIN2, IRF5, IL2, YARS1, KRT2, NCF1, KRT6B, RENBP, RNPEPL1, LTA4H, NR3C2, TAOK1, CDKN2D, PYGL, EPB42, P2RY10, AMY2A, SYN1, PURA, MIA, AXL, SLC5A2, TNS4, UPK1B, TRHDE, IL2RG, ELL2, LGALS2, ALDH9A1, FYB1, TSC2, CHRND, ZBTB16, AMY1A, SCN1A, IGSF9B, NUDT9, KRTAP5-3, FXYD7, OR3A1, FBXO17, KCNB1, NCR1, TRIM29, IL32, PLEKHA4, NOX5, KCNA4, PCDHA10, OSBPL3, PCBP4, CYP39A1, CLC, SH2D2A, PRKCG, XDH, OGN, PNOC, ALDH7A1, AMY2B, DPYSL4, SLC2A3, B4GALT1, EFEMP1, LRRTM2, IGF2R, BBOX1, TIMM8A, ABCG4, AR, ASTN1, CGA, GPR12, KRT1, CA9, EPHA4, CRLF2, SLC44A1, DKKL1, SEMA6C, TAT, INTS3, SIGLEC1, RGL1, GALR1, ALDH5A1, SLC28A3, GRIK4, TFEC, GJB2, KRT20, ADAM19, SERPINB10, DPYS, ALDH4A1, DPYSL3, SLC5A11, IFNB1, ART3, HSPB2, MMP13, CTSS, PDE6C, PLCH2, MOXD1, ACKR1, CA1, SLC29A1, LGALS7, CRMP1, ADAMTS1, ELAVL2, TNFRSF9, LFNG, LDB2, TTR, CPVL, FST, HK1, LRTM1, TGM2, SNAI1, FCER1G, INSL4, KIR2DL5A, TNFRSF11B, PDK4, THSD7A, NRXN3, TARP, HPR, LAMP5, P4HB, WNT16, GNPDA1, GPRC5D, MYH2, KDR, IL18BP, LRRC2, TM4SF1, PRR16, OCM2, GLTP, FUT3, FGF2, IL10, PLEKHS1, BCAT1, MSN, LGALS4, FGF1, PCOLCE, UGT2B28, INSL6, FOLR3, SLC2A4, KRT6A, CLEC5A, HLA-C, IFFO2, TXNRD2, CDK5R1, GLT6D1, LGALS9, SLC22A3, FAM149A, NDUFS8, OR1D5, GNRH1, OPRM1, LCTL, FOXRED2, ABO, ADGRF5, SLIT3, MPP1, DDO, ALDH3A2, HLA-DPB1, ZNF613, NCAN, MYOM1, SMARCA5, EMILIN1, CDCP1, CRIP1, NLGN4Y, GCK, HMG20B, CXCR6, HGF, ENPEP, MSMB, ALDH16A1, VEGFA, GTF2A1, SPTLC3, PPP1R17, ADGRL4, ZG16, CYP1A2, FKBP1B, EIF4EBP1, MCTP2, LNPEP, ALDH1B1, HRAS, PRND, BMP5, DZIP1, DPYSL5, COPZ2, SEMA3D, CD34, COQ8B, PLXNB1, NUDT4, KCNMB2, ALDH1A1, TBX6, PRKN, HAS2, ZAP70, DNASE1, MARK1, ERAP2, TEK, LAIR1, P3H2, PCSK2, SLC47A1, CBLC, AKT1, RNPEP, GHRHR, SELL, KCNJ10, HIF1A, COL19A1, S100A2, CLEC1B, CIDEB, CAPN6, TMC7, ERAP1, GBP1, SLC6A4, AMELY, HR, NPL, SYP, COL9A1, H2AC4, PELO, TOP1, SFTPD, CA14, PLEC, MAOB, CCND2, CHRM2, TAS2R10, PKD2L2, NPHS2, MICAL2, LGALS8, KCNG2, SLC22A8, ALK, TRO, CERS4, SGCE, MMP12, ARTN, EIF4EBP3, SLC5A4, MT1M, CA12, MCHR1, SLC35E3, TP63, MICAL3, DYNC1I1, ALDH1L1, P2RY14, RNF40, SERPINA2, RARRES2, JAKMIP2, KCNH6, ATP1B4, MAGIX, SERPINB3, MED24, HIPK2, ALOX5AP, GABRB2, HDC, EGFL6, CACNA2D1, MICAL1, FURIN, CR2, CORIN, C3orf18, CRYBA2, LVRN, KRTAP5-2, ZNF493, PYGM, CASP3, AQP8, FSHR, CCL5, TP53TG5, MAGI2, ICOS, IGLL1, ZIC4, NPEPPS, MAB21L4, EDN2, GPR37, PHAF1, LGALS3, CCR9, CNN3, KCNK7, TF, TYR, IL36R, CFTR, AQP4, MB, IL36A, IAPP, PRRX1, NHLH2, ALDH1A2, TREH, TMEM255A, SYCE1L, HOXD12, NAT2, TAS2R3

Column: 12906_2023_4027_MOESM1_ESM.xlsx-Targets_of_CAD-Targets_of_CAD
Caption: and salidroside groups, and the results showed that there were 337 DEGs, of which **1**  Additional file 1: Supplementary Table 1. Targets of salidroside, CAD, and salidroside in the treatment of CAD
Genes (259): EIF2A, CTTNBP2, DNM1L, MFN2, SOD2, TAP1, ATP2B1, IL1B, ESR2, RAB5A, APOE, TRAF6, CRK, PTGS2, STAT5A, NFKBIA, SPARC, PECAM1, HNF1A, ADAMTS7, ACOT2, IGFBP3, MB, VEGFA, CCND1, CPT1B, NR4A1, LDLR, SH2B3, RAB7A, PPP2CA, NOS3, IL6, SULT1A1, CDKN2B, MRAS, HADHA, CXCL10, COX5B, HK1, AREG, PEBP1, MAPK14, PLAU, ACE, NEDD4, F3, MEOX2, FGF1, PDE4B, MACO1, APOA1, RAB1B, LPL, BCL2, ADRB2, GHR, DDAH2, AXIN2, RHOC, HMGCS2, MX1, MMP3, HHIPL1, PRDX6, IGF1, TMED2, CD40LG, WDR12, PFKM, ADTRP, DLAT, TERT, PDK4, APOC3, SELE, GBP2, F2RL1, PPAT, P4HB, CD36, PDGFD, CEBPD, LIPA, RLN3, PLA2G2A, CRP, AK1, GSTA1, GCH1, SFRP4, RXRG, CCR5, ALDH6A1, ID3, HIF1A, MMP9, IFNGR1, ELN, TXNRD1, CCL3, HGF, DCN, TRIB1, ABCG8, ICAM1, AKR1B1, NAT2, NPPA, MAP3K8, VCAM1, TLE4, BHLHE40, ANGPTL4, HSPA1A, RGCC, NUCLEOLIN, CALR, CXCL12, HMGB1, RSAD2, GUCY1A1, ADRB1, LMOD1, LTA, CX3CL1, DNAH11, TNF, RYR2, RAB12, APLP2, CX3CR1, ZEB1, TLR4, KL, APCS, EGR2, HK2, ID1, GCLC, APOA5, DUSP1, ABO, PTPRA, SOCS3, ANXA5, IRS1, IRF1, GATM, CES3, CXCL2, CTNNB1, GNA12, TLE5, C1QB, SORT1, ESR1, HSPA9, SNAP23, ADM2, PGM1, KDR, GSTP1, PLA2G7, ALDH2, KCNJ8, JAK2, CAMK2D, GNB3, TXNIP, GYG1, PDLIM5, PCSK9, CCDC92, PFKFB3, ATP1A1, PDHA1, CDH2, FEV, FEZ2, HIVEP2, GK, TNNT2, IRAK1, ZC3HC1, EPHX1, FABP5, PSMB5, DUSP6, PYGB, MIF, KITLG, GDF15, AGT, SLC6A6, NPTN, PROCR, FXYD1, JUNB, KLF4, MRPS6, TFRC, EPO, CCL2, SELP, SLC9A1, UGCG, PHACTR1, CTSC, ALDOA, VKORC1, APOB, ACTB, PPM1B, GSTM2, HSPA2, PAPPA, POMC, NPPB, RTN1, TCF7L2, HMOX1, HECTD4, MSN, TCF21, IL1A, FGF2, EIF2AK3, RALBP1, CANX, SLC8A1, CCL4, PON1, IL6ST, ADIPOQ, CLEC10A, MAPRE1, UQCRFS1, SOD3, EPHX2, RPL17, PRKCE, MTHFR, ANKS1A, ZFP36, TUBA1A, EDN1, BMAL1, PLPP3, CD38, JCAD, MIA3, ENSA, PPP3R1, ABCG5, CCND2, TMPO, CIRBP, LPA

Column: 12906_2023_4027_MOESM1_ESM.xlsx-Targets_of_CAD-Unnamed_1
Caption: and salidroside groups, and the results showed that there were 337 DEGs, of which **1**  Additional file 1: Supplementary Table 1. Targets of salidroside, CAD, and salidroside in the treatment of CAD
Genes (84): NPR1, ABCC4, ABCB1, ITGAL, ABCC5, CCND1, SLC22A11, CYP2E1, CYP3A4, DPP4, CYP3A7, EDNRA, ABCC1, TNFAIP6, HSPA5, CYP1A2, CACNA1C, SLC7A11, HCAR2, CYP2B6, UGT1A6, P2RY12, SLC16A1, CASP1, SLC22A6, ABCB11, AHR, CA1, SLCO2B1, PPARA, CACNB1, NFKBIA, SERPINA7, PCNA, CYP2D6, MYC, CYP2C9, NNMT, RPS6KA3, PTGS2, UGT1A3, ABCC2, PTGS1, SLC10A1, HDAC2, SMPD1, CACNA1I, ABCG2, CYP2C8, UGT1A9, NR1I3, IKBKB, CACNA2D3, ADH5, SLCO1A2, CASP3, AKR1C1, CYP2C19, SLC16A3, XDH, ORM1, PON3, SLC22A5, UGT2B4, SLC22A8, HMGCR, GSTM1, TP53, UGT2B17, NAT2, ALB, CYP1A1, VKORC1, SLC5A8, SLC22A7, UGT1A1, UGT2B7, CACNA1B, SLC15A1, HCN2, SLCO1B1, SLCO1B3, GUCY1A2, CYP3A5

Column: 12906_2023_4027_MOESM1_ESM.xlsx-Targets_of_CAD-Unnamed_2
Caption: and salidroside groups, and the results showed that there were 337 DEGs, of which **1**  Additional file 1: Supplementary Table 1. Targets of salidroside, CAD, and salidroside in the treatment of CAD
Genes (912): PSAP, PSMA6, S100B, FOXC1, CASP3, XDH, TIMP2, MC4R, HSPD1, NOS1, TTN, FOXP1, NAGA, NTRK1, TAB2, NDRG1, ANO5, NLRP1, NKX2-5, ABCB4, PRKD1, APBB1, TIMP1, F10, ENO2, MT-ND5, ALMS1, BMP6, STAT1, IGF1, MED13L, CD8A, PTCH1, SMG9, GUSB, SFTPC, CEP290, NDUFS2, ABCA4, IGFBP7, SHH, GBA1, MMP7, MMP13, COL17A1, ABCB1, SEMA3C, ASPA, MMP9, FCGR2B, NOS2, TG, HTR2A, PRKAG2, ACTN2, APOA4, CCL11, EDNRB, MYD88, DSC2, GARS1, TEK, MPL, SREBF1, MTOR, HNF4A, ICAM1, EPO, FKTN, TGFBR1, ALDH2, SLC25A4, COL2A1, ABCA7, SLC2A10, GAPDH, PAH, TNFRSF1B, TCF4, AGTR2, ARID1B, HAND1, BBS10, PTH, STAT4, MYL4, LBR, TRIM2, SLC22A5, NDUFS4, KAT6B, FIG4, CDH1, OLR1, TBX1, NDP, EVC, MT-ATP8, ADORA1, MLXIPL, EVC2, APOC3, CACNA1C, HNRNPA1, ADIPOQ, APOL1, SMC1A, MT-CO3, KCNJ5, CYP11B2, LEP, MTHFR, NPHP3, SIRT1, FCGR2A, ITGB3, MYL3, GPX1, LMNA, MTM1, ENPP1, TBX20, SOX9, LITAF, CLU, CP, FN1, TLR2, FABP3, LTA, SLC6A2, SLC8A1, TLR4, NLRP3, NR3C2, PTGS1, TGFBR2, SOD2, MMP3, SMAD9, MT-ND1, PEX1, COL4A2, FGF2, MEFV, GDNF, ZFPM2, MORC2, C3, PAX2, VWF, NHLRC1, NRG1, MMACHC, GSN, IDUA, SERPINA1, MT-ND3, NGF, HBB, RUNX1, PECAM1, MFAP5, CYCS, ITGA2, GFAP, TRDN, GATA4, SCN9A, LRP2, PHACTR1, CFTR, CFH, COX5A, NEB, CALCA, SGSH, SOD3, CBS, RERE, PRKG1, CDKN2B, COL4A4, BMPR2, IL12B, COL11A2, COL7A1, KCNE1, SERPINF1, SELE, TBX5, CASP1, CASP9, GATA6, HSPA4, FMR1, DRC2, NPPB, POMGNT1, APC, CYP2C19, SCN10A, PSEN1, GCG, APOH, XYLT2, TGFB2, G6PD, PON3, COG2, FOXF1, GAA, TET2, ZNF687, GIGYF2, CRYAB, SETBP1, DNAH5, IGF1R, ELANE, CST3, PSEN2, ACP5, RHOA, SELL, CACNA1D, P2RY12, IKBKG, PEX5, SNCA, PLEC, SERPINF2, NODAL, ADA2, PLG, MPO, APOE, DMD, KNG1, DSG2, CREBBP, ADRB1, APLN, CHAT, OPTN, GJB2, LPL, CETP, IL6, PEX2, RNF213, GDAP1, CACNA1A, PRTN3, IL2, DSP, YY1AP1, CD40LG, CYP2C9, RPGR, POMC, XYLT1, SAA1, ADAM10, ANK2, MME, TF, GGT1, NDUFV1, FOXP3, ATP7A, LDLRAP1, PRDM16, MMP8, IL12A, PIGL, PGF, PTPN22, NKX2-6, CSF3, PEX7, MTRR, CDH2, FLT1, CACNB2, CD34, ATP13A2, LOX, PDGFRA, IL10, PRL, RIT1, CFC1, LPA, EPHX2, DMPK, NFKB1, IL4, FGFR1, FLT4, VEGFA, ADH1C, TLL1, HAND2, COL1A2, SMAD3, PFKM, GALNS, SELP, MEF2A, C4A, ACTA1, SDHB, PLA2G2A, NPC1, ALB, RAI1, HFE, IL2RA, GDF15, ANXA5, ABCC9, KDR, FOXE3, PMS2, NPC2, CTLA4, PKD2, MEN1, CTNNB1, DCTN1, KCNQ1, CASP8, GATA5, AGTR1, FXN, EIF2AK4, ADRB2, CACNA1S, HSPB8, SLC34A1, INF2, FAS, NOTCH1, SCN1A, IRF5, JAK2, H2AC18, TMEM67, PRMT7, PRKAR1A, IRS1, MAP2K2, TBK1, AKAP9, PLA2G7, SMARCA4, IL6R, KRT5, PRNP, TERT, PRKN, GP1BA, IL10RA, SOS1, FASLG, CELA2A, TNFSF4, RYR2, MKS1, EP300, DOCK6, MYL2, HTT, CRELD1, SCN4A, SURF1, TH, HSD17B10, AFG3L2, SERPINE1, MKKS, NEFH, MAP2K1, ACHE, BMP2, VKORC1, LRP1, CYP27A1, PRF1, PHYH, RHO, SCO2, AKT1, PTPN11, CXCL12, ITGAM, GP6, HLA-DQB1, MGP, NPPA, RBCK1, CLCNKB, CDKN2A, PROM1, SPP1, EDN1, PNPLA2, HTRA2, INVS, NDUFAF6, FOXC2, DBT, LRP5, ERBB4, EGFR, TGFB1, GCH1, ESR1, VCP, AGL, CDK8, HBG2, GYG1, PDGFRB, NDE1, KL, GDF1, SEC63, TWNK, PMM2, PON1, ACE, ABCC6, BEST1, GLA, SDHA, CITED2, POSTN, PCSK9, BMP4, ABCC8, PON2, RBM20, SERPINA3, DNM2, APOC1, HIF1A, SCARB1, PF4, FBN2, VPS13C, SH2B3, TRPM4, CD28, TNFAIP3, VDR, SMAD4, MYH11, NPY, CALR, HGSNAT, NAGLU, STAT3, BRCA2, DZIP1L, GBE1, MBL2, F3, CMA1, MYOCD, HLA-DRB1, CXCL10, DYNC2H1, IFNG, MED25, GRIN2B, GPT, F8, LIPE, PRODH, EYA4, NPPC, FBN1, MEF2C, COMT, PIK3CA, TYR, IL1RN, MT-CYB, AIFM1, APOA1, CASQ2, ABCG8, MT-ND4, BMPR1A, ELN, PYGL, PARK7, PDE4D, SPG7, HBA2, CAT, NOS3, BCS1L, HBA1, HNF1A, MYC, BCL2, CHD7, HJV, NT5E, COL4A5, WFS1, TNFSF11, KCNE2, PKD1, NCF1, HMGB1, HLA-DQA1, REN, MFN2, ZIC3, LIPC, TBX18, SCN2A, MAPK1, MAPT, JCAD, TLR5, GHR, PLAT, EGF, CLN3, KCNJ2, APOB, MT-CO2, MARS1, HTRA1, DLD, PPP1CB, PDE5A, ISL1, CCND1, KCNJ11, FGB, F2, CREB1, NR4A2, CCL5, OFD1, AHSG, ZEB2, NRAS, LGALS2, THBD, CCL2, THPO, CDKN1C, FGA, DNAJC6, GJA5, UCHL1, CCN2, CD36, PLOD1, HP, GRIN2A, BDNF, PYGM, NOS1AP, MYPN, KCND3, DYNC2LI1, GJC2, MMP2, SQSTM1, BCKDHA, CD40, RYR1, NOTCH3, SMN1, COL1A1, COL4A1, DNAH11, TARDBP, PTGIS, UMOD, SOD1, GSTM1, SLC6A4, MT-ND6, LZTR1, UTS2, ACAN, SCARB2, CTSD, GJB1, F7, RPGRIP1L, ERCC6, ATXN2, EDNRA, MBP, ACTC1, SDHD, HMGCR, NCF2, ACTB, PLN, BACE1, HGF, CD14, PDE11A, VCAM1, SCN3B, ACVRL1, PTX3, SAG, SHOC2, MTR, BCHE, ABCA1, MMP12, GATA1, FLNC, EFEMP2, SLC17A5, F11, THBS1, SLC19A3, COL5A1, DYRK1A, FGF23, PEX6, GATA3, PDCD1, PINK1, CASR, TBX4, ERBB2, CTNNA3, IL1R1, CORIN, NR2F2, TRPV4, RPL36A-HNRNPH2, NEFL, MYH6, ABCG5, HSPB1, HNRNPA2B1, JAG1, MT-CO1, NR3C1, F5, PPARA, PAPPA, NAMPT, GHRL, CSRP3, TPM1, C9orf72, SCN5A, CYBA, ATXN3, PDGFB, TNNI3, PLAU, BRCA1, GYS1, HADHA, MAT2A, IL18, MT-ATP6, SLC6A3, KRAS, AGT, IL13, KIT, ITGA2B, IL5, ARSB, MYBPC3, HMOX1, SLC29A3, EMD, PRKCSH, IFNA1, IFT172, MYRF, PPARGC1A, FGFR2, TPP1, BGLAP, GNAS, HLA-C, CCL3, NPC1L1, MMP1, GJA1, SMPD1, TNNT1, GNAQ, AR, ABL1, LCN2, FKRP, ALOX5AP, DNAI1, HLA-A, CAV1, TGFB3, PIK3C2A, SBF2, IL1A, BLK, MYLK, BAG3, CYBB, SERPINC1, EDN3, GCK, TKT, LGALS3, MT-ND2, SGCD, NOTCH2, ADM, LRP6, POLG, FBLN5, SST, CCR6, LRRC56, CCR5, ADD1, PRKCH, CERS1, CYP3A4, CAV3, INSR, A2M, TREM2, ZMPSTE24, RRM2B, CDH23, PHOX2B, INS, SMAD6, ACSL4, ALPL, LAMP2, OCRL, TSC1, TMEM43, PTEN, WT1, GSR, CD4, IL23R, MB, TMEM216, LIPA, CLCN1, CYP2D6, TMEM231, ICOSLG, ABCA3, TNFRSF1A, PTPRC, CAPN3, PPARG, SLC37A4, DYRK1B, G6PC1, LEPR, FOS, GALC, ALOX5, CEP85L, TNFRSF11B, CALM1, MAPK14, PHKA2, PLA2G6, KALRN, HCN4, RBP4, TAFAZZIN, MIF, SOST, B2M, CSF2, BBS12, LCAT, LDB3, PHKG2, ADA, BRAF, ABHD5, F9, COL3A1, ECE1, ENG, SYNE1, NEK8, NEXN, NIPBL, HRAS, NOD2, IGFBP3, TCAP, BBS7, MUC1, IFIH1, IQCB1, KMT2A, APP, BSCL2, HLA-B, NFE2L2, KCNJ8, TNFRSF11A, TSC2, KARS1, DTNA, IL17A, TP53, CXCR4, APOA2, GLB1, SORL1, IFT140, ADAM17, LDLR, PKP2, ATP2A2, TBX2, PRKACA, ATM, BTNL2, PEX12, LRP8, ARSA, F13A1, HSPA8, TTR, KCNA5, HNF1B, CPT2, AVP, TNF, MYH9, NR1H4, CLCN5, CLCN6, ADAMTS13, DRD2, NF1, XIAP, CYP7A1, JUP, HSPA1A, PPBP, HAMP, IGF2, IDS, ABCB11, RAF1, BGN, CHEK2, KCNH2, CRP, PITX2, ANKRD1, BCKDHB, VHL, VCL, GUCY1A1, CX3CR1, AARS1, IL1B, SELENON, DES, AMPD1, TNNT2, GLI3, APOA5, PLTP, CBL, NSD1, HLA-DPB1, MYH7, GRN, ACTA2, F12, WDR35, GNB3, PTGS2, SLC2A1, BRF1, CXCL8, ASAH1, FLNA, GNPTAB, AGER, ACE2, BBS2, RETN, TNNI3K, BBS1

Column: 12906_2023_4027_MOESM1_ESM.xlsx-Targets_of_CAD-Unnamed_3
Caption: and salidroside groups, and the results showed that there were 337 DEGs, of which **1**  Additional file 1: Supplementary Table 1. Targets of salidroside, CAD, and salidroside in the treatment of CAD
Genes (47): ESR1, TGFBR2, PPARG, LRP6, MYH11, LDLR, MFAP5, GFER, ERCC6, ABCG5, ELN, TGFB2, APOA2, EPHX2, LIPC, FOXE3, ACTA2, MLXIPL, XYLT1, ZNF687, MYLK, KCNJ5, SERPIND1, DYRK1B, ERCC8, PRKG1, YY1AP1, ABCC6, CEP19, SMPD1, LMNA, LDLRAP1, APOE, ABCG8, MEF2A, ABCA1, LOX, SMAD3, APOB, SMAD4, XYLT2, PPP1R17, FBN1, TGFBR1, GHR, TGFB3, PCSK9

Column: 12906_2023_4027_MOESM1_ESM.xlsx-Targets_of_CAD-Unnamed_4
Caption: and salidroside groups, and the results showed that there were 337 DEGs, of which **1**  Additional file 1: Supplementary Table 1. Targets of salidroside, CAD, and salidroside in the treatment of CAD
Genes (953): MME, NUCB2, SLC12A9, CLSTN2, EDNRB, CCL20, NTN1, SPAAR, F10, KCNQ1, CD40, TRIB1, MMP7, PROC, MYO1H, MMP13, FOS, CXCL12, ALOX5, PROM1, TEAD4, CETP, CYP24A1, MCTP2, SIRT6, DOCK7, SLC30A1, STK11, S100A12, ATM, DEFA3, PITX2, ADRB2, IL12B, CYP2D6, LSAMP, TLR4, LTA, C1QTNF9, TNC, B3GALT4, ASIC2, NLRP3, ESM1, PGF, NAA25, SELE, FLT1, SCN5A, IL10, IFNE, LOC102724197, PTX3, CALCA, BCAP29, PTH, PTEN, VCAM1, XKR6, CHRNB4, IRF2BP2, NPC1, NPC1L1, INS, IL27, NPR3, GAS6, CTSL, MAML2, C12orf43, CRP, VEGFA, GDF15, CYP17A1, DNM2, LRP6, ADIPOR1, CNR1, TGFBR2, GAA, IL18, LITAF, TNF, IL1B, P2RY12, CCL18, HAVCR1, EGR3, CXCR6, TES, SOD2, ADD1, APOA1, MTR, PEAR1, SVEP1, PARP2, EDN1, BMP4, CYP3A4, EDEM2, PDGFD, FABP3, PPIA, AP2A2, CXCL8, IL7R, TBL2, AGTR2, NPPA, TNNT1, SLC17A3, XDH, PNPLA3, ASZ1, UBE2Z, UCP3, FOXO1, ANG, NEXN, PDE4D, ASGR1, HFE, ADAM17, POSTN, LCN2, EDNRA, HECTD4, DNMT1, ALMS1, TNFSF4, TIMD4, ADAMTS7, SH3GL2, CLEC4C, BNIP3, MARCHF10, F5, ABCC6, ZC3HC1, PARP4, RAP1GAP2, TREML4, RETN, ANGPT2, ARL5B, IRF8, ADAMTS13, USF1, DDAH2, CCL5, NOS1, TRDMT1, GJA4, MYH7B, PLAUR, RGS14, DICER1, FABP1, CMA1, IL33R, ZNF648, MMACHC, RBP4, CDKN2A, KLF7, NUTF2, GSTT1, LIPH, RSPH6A, LEPR, PROCR, RRM1, HJV, FTO, MPO, TNNT2, SPP1, VDR, VEGFD, KIT, HMOX1, GSTP1, MT-CO2, FGF19, ADAMTS5, FGF1, IGF2, IGFBP3, SERPINB2, C3, HBEGF, CTSK, RRM2, GALNT3, XRCC4, FADS1, DCN, TJP1, FOXO3, TNFRSF1A, IL23R, F13A1, SLC6A4, ADTRP, IL1RN, PPARGC1A, MASP2, CD14, NOX1, BDNF, TLR1, GP6, AQP5, CCN4, BSG, REN, CAP1, PON1, MYC, APOM, TSBP1, HMGCR, AGT, PLA2G7, IL6ST, PLA2G2A, NOD2, GP1BA, PFN1, LGALS2, FETUB, ADM, VKORC1, ACTA2, DPP4, GCH1, F9, FUT2, MYLIP, MXD3, MADD, CHI3L1, LGALS3BP, FURIN, CYP1A1, CTLA4, CHRDL1, CLU, AGXT2, RNLS, P2RY1, ADRB3, BMP1, THBD, APLNR, GGT1, BGLAP, GTPBP10, HLA-C, ESYT3, OLR1, CPE, TAC1, TCF7L2, TRPC4AP, SLC2A4, GRK6, NOS2, BCAR1, ATG5, IL1R1, CCDC92, F2, LRP1, APOC2, ENHO, C1QTNF7, IL4, PAFAH1B2, GALNT13, NRG4, CNDP1, CYP3A5, PROZ, SURF4, PRDM16, WDR35, MTHFD1, PLAU, CXCL10, MUC16, C1QTNF3, HMGA1, GHR, KCTD1, IL2, XRCC3, ABCG2, TFAP2B, C5AR1, GIP, OGG1, ALKBH8, LDLR, APC, CLIP1, SPARC, XRCC1, TFPI, NOS1AP, DHCR7, CUX2, ABCG5, AHSG, UTS2B, PF4V1, E2F6, GALNT2, ATP5IF1, TNFSF12, CYP2R1, PRELID1, FGG, CXCL9, CD40LG, CCL11, PRKACA, TNFSF15, PPARG, ZFHX3, GCLM, ALPI, IL15, SDC4, NRG1, ZNF385B, SNF8, MMP1, PLG, DBN1, RANBP3L, CYP4F2, IL32, SAA1, APOA5, CYP2J2, ARHGEF26, TOR2A, BCL2, ERRFI1, STK32B, CTH, TLR3, PTAFR, NTRK2, RTEL1, NADSYN1, FOLH1, ZDHHC22, EPHX2, ZNF101, ADH1C, KAT2B, RASD1, FTL, MYO6, CD34, MMP28, CCR2, KLK3, METRNL, IGSF5, IL1A, APOA4, UIMC1, CELSR2, CCN3, HDAC9, LMAN2, IGFBP1, SOAT1, CHGA, RAD52, TRPS1, KLHL29, CD46, ENG, COL18A1, TLR2, GPD1L, ITGAM, TIMP2, IL3RA, PLA2G15, LIPC, GATA4, HSPA1B, DAB2IP, LAMP2, KLF2, MMP3, ADORA2A, FASLG, OBI1, PRMT8, SESN2, PPP1R3B, CBS, LCAT, CCL22, ALDH2, IL7, EXOC3L1, PF4, IL21, PON3, POMC, TNFRSF6B, SMAD3, VEGFC, ZPR1, RFX1, TNNI1, HSP90B1, LEP, TNFSF14, ZC3H12A, MVK, F11, SLC2A9, BACH2, TRPC3, SOAT2, PRR7, IRS2, S100A9, HSD11B1, TNFSF10, C1QTNF1, LRP8, ALOX15, ALB, C3AR1, UGT1A1, NUMB, AR, SREBF2, SELENOP, PPARD, KIF6, FGFR4, GRIA1, NTS, BTNL2, PLA2G5, HIF1A, DOCK6, NOS3, ENPP1, DEGS2, ANXA1, CD163, NFKB1, AP1G2, FABP4, IL17F, AFF1, TLL1, ZFAT, LTC4S, TM6SF2, LDB2, ABCG8, PON2, FHL5, ITLN1, PTGS1, NKX2-5, CYP4A11, OCM2, CFDP1, CYP2C19, MAP1LC3A, RUNX2, IL18BP, PLEKHO2, GHRL, NCOR1, FNDC1, DTNB, TNFSF11, ACE, MORF4L1, ATP5PF, OPRM1, TRAF3, APOH, GUCY1A1, PEPD, ITGAX, CYP2C9, IL37, TNFSF13, MED23, GSK3B, CTSS, TP53, ETS1, MACROD2, PEMT, TTC32, MEFV, FPR2, BRINP3, FCAR, TGFB1, CSMD1, EPHX1, CDH5, F2RL3, RFC4, IL33, SORL1, E2F4, CACNA1C, CD80, ANGPTL3, MYL2, ALDH1B1, IL16, CD274, NR3C1, GREM1, HLA-G, TNNI3, TLR9, CHL1, TEK, TREM1, TANC1, VAMP8, AMPD1, LOX, CD36, RELA, HTR2C, GLUL, ADIPOR2, C5AR2, MMRN1, CDH4, KDR, F3, F12, MACO1, CCL17, SMARCA4, IL5, ST6GALNAC5, FCGR2B, TRIB3, GMPR, MAPK3, CCR7, CCR5, MFGE8, MMP12, THSD7A, TNFRSF1B, IFNG, PSRC1, GSTM1, KCTD10, APLN, GH1, HSPA2, BCL7B, EBI3, AS3MT, BAX, TGM2, TMEM170A, MIF, EDC4, HGF, MTHFD1L, KALRN, PECAM1, PRKAA1, ABCG1, SOCS1, AGBL1, FGF23, GDF2, ADH1B, DNAH11, HP, PEX2, IDO1, CDKN2B, HSPA8, ANKS1A, GATA2, IL6, ACP1, TNIK, FGF21, LYVE1, CXCL16, ANGPTL4, PCSK1, CAV1, ARMS2, HLA-DQB1, ERCC1, UCP2, LIPG, ATF1, PRKCH, NPR1, SERPINE1, SLC34A1, STAT1, DDAH1, CTSB, PSMD9, COQ10A, MMP14, SHBG, MSRA, MLXIPL, HMGB1, MUC1, PHACTR1, CD86, MMUT, NR3C2, PIN1, NAT2, PPARA, NCAN, C1QTNF9B, GCG, HSPD1, EBF1, HOMER1, PKM, ADRA2B, NCF2, KCNJ11, SOD3, C1QTNF2, DAB2, TOR1A, TERT, GLP1R, SFRP4, ACE2, CREG1, INPP5D, TOMM40, COL4A2, IGFBP4, GFOD2, APOL1, NCAM1, APOE, ANGPTL2, COL3A1, GNB3, ABO, IGF1, LMNA, CFH, GUCY1B1, CYP11B2, MRTFA, FAP, PRDX1, FAS, CCL2, BRCA2, ALOX5AP, SCML4, MGP, NOD1, WRN, ESR1, ANGPT1, MTTP, IL23A, HBA1, ADA, PLCE1, CPA3, APOA2, SHC1, CASQ2, UCP1, NT5C2, SMAD4, STAT4, ACP5, ADAMTS4, FNDC5, SURF2, DEFA1, TREML1, IRS1, EPO, SIN3A, ITGA2B, HRG, IL34, NOX4, SRGN, DPEP2, XPO5, PAFAH2, IFNA21, PIK3C2A, VASP, ILK, MMAB, GPX3, CILP2, ADAMTS9, SUMO4, SERPINA12, TTC39B, TCF21, CPNE4, IL22, CLXN, COL11A2, MMP9, SIRT1, C1orf167, CPB2, FANCA, ACAD10, ABCA1, HTR2A, LMOD1, FN1, SORT1, CASR, TNFRSF11B, PTGS2, ADAM33, HHIPL1, MAPK1, SRR, MSH2, COL4A1, THRA, ATP5MC1, SELL, CUBN, NQO1, ACYP2, BUD13, ABCB1, MIA3, CYP7A1, IL12A, FADS3, PTGDS, SMG6, MT2A, TCN2, CST3, GCOM1, GCKR, PLPP3, MTAP, SUPT3H, VTN, EGFR, RAI1, CXCR4, GSTA1, ELANE, CR1, INSIG1, RARRES2, PARK7, ACKR3, FGB, CMTM5, ITGB3, MTHFR, UTS2, TGFBI, WDR12, SLC22A2, FADS2, PPBP, FCGR2A, RNF213, GCK, MYD88, FUT1, NFE2L2, SCAP, JCAD, APOC3, BDKRB1, TMEM163, CX3CR1, CAT, IL6R, NPPC, CNNM2, PPP1R12B, APOC4, SELPLG, MCM6, SLC22A3, CYP2C8, AIDA, FGA, LTF, PARL, CCL19, PLEKHG7, KRT8, ERFE, MRPS6, APOB, TLR8, IL4R, FGF2, TMEFF2, BDKRB2, ADIPOQ, SHISA6, SERPINF1, CPS1, NUCLEOLIN, C1QTNF5, ADRB1, KNG1, SUGP1, AVP, HNF1A, SULT2B1, CTCF, CSF1, SLC5A2, KRT18, INSIG2, MEF2A, MAFB, LTBP1, PRKAG2, LAMC2, MYZAP, IL17A, DPEP1, ATP2B1, MYOCD, PLTP, ANGPTL8, CD1C, THBS1, UBC, COG6, BAZ1B, BCHE, MMP2, CCL21, F7, NPY, MTRR, LPL, CYBA, ECE1, ELOVL2, VWF, CLEC2B, APOC1, ESR2, GPX1, LIPA, TFR2, ATXN1, PARP1, AGER, NSD1, CYP27A1, HLA-DRB1, NR1H3, MT-ND2, BTD, COL1A1, SCARB1, ZFPM2, UBE3B, GSN, ICAM1, ST3GAL4, ZNF202, GC, CD93, LPA, KL, S1PR1, CD59, CXCL11, TTLL5, ALOX15B, GADD45A, MBL2, PTGER2, NPPB, TEAD3, THBS4, LGALS3, NAMPT, IL1R2, PCSK9, FOXP3, ADORA3, SPSB4, LRP5, STX1A, GPR39, PSMA6, HSPB1, PAPPA, CX3CL1, KCNE2, SH2B3, MRC1, THBS2, TXNIP, SREBF1, FMO1, TWIST1, STAT3, ESAM, RNF130, MMP8, B2M, PRORP, AGTR1, TXN, EZR, F8, SELP, MRAS
